Paper: PMC8361101
Gene lists read by software from the paper's tables and supplementary files (Rummagene). Names were converted to human gene symbols, whatever the organism studied; row order is not kept.

Column: 42003_2021_2475_MOESM5_ESM.xlsx-Tau_Predicted_kinase-Unnamed_5
Caption: Moreover, repositioning and restructuring the common core network supported the significant roles of 14-**3**  Supplementary Data 3
Genes (10): MAPK14 MAPK1 CDK5 MAPK3 DAPK3 MAPK13 MAPK12 MAPK11 CDK1 MAPK7

Column: 42003_2021_2475_MOESM5_ESM.xlsx-Tau_Predicted_kinase-Unnamed_9
Caption: Moreover, repositioning and restructuring the common core network supported the significant roles of 14-**3**  Supplementary Data 3
Genes (12): MAPK12 MAPK3 CDK5 MAPK8 MAPK1 MAPK7 MAPK11 MAPK14 MAPK13 MAPK10 DAPK3 MAPK9

Column: 42003_2021_2475_MOESM5_ESM.xlsx-Tau_Predicted_kinase-Unnamed_11
Caption: Moreover, repositioning and restructuring the common core network supported the significant roles of 14-**3**  Supplementary Data 3
Genes (13): CDK1 CAMK4 MAPK1 MAPK12 MAPK3 MAPK14 MAPK8 MAPK7 MAPK11 MAPK9 MAPK13 CDK5 MAPK10

Column: 42003_2021_2475_MOESM5_ESM.xlsx-Tau_Predicted_kinase-Unnamed_13
Caption: Moreover, repositioning and restructuring the common core network supported the significant roles of 14-**3**  Supplementary Data 3
Genes (11): MAPK11 MOK MAPK1 MAPK7 MAPK3 MAPK14 MAPK12 CDK5 CDK2 MAPK13 CDK1

Column: 42003_2021_2475_MOESM5_ESM.xlsx-Tau_Predicted_kinase-Unnamed_15
Caption: Moreover, repositioning and restructuring the common core network supported the significant roles of 14-**3**  Supplementary Data 3
Genes (15): MAPK7 MAPK12 MAPK14 MAPK3 DAPK3 MAPK11 CDK1 MAPK8 CDK5 MAPK13 MAPK9 MAPK10 GRK2 MAPK1 CDK2

Column: 42003_2021_2475_MOESM5_ESM.xlsx-Tau_Predicted_kinase-Unnamed_19
Caption: Moreover, repositioning and restructuring the common core network supported the significant roles of 14-**3**  Supplementary Data 3
Genes (14): CDK2 MAPK8 DAPK3 MAPK11 MAPK7 CDK1 MAPK3 CDK5 MAPK1 MAPK10 MAPK13 MAPK12 MAPK14 MAPK9

Column: 42003_2021_2475_MOESM5_ESM.xlsx-Tau_Predicted_kinase-Unnamed_21
Caption: Moreover, repositioning and restructuring the common core network supported the significant roles of 14-**3**  Supplementary Data 3
Genes (14): MAPK3 MAPK14 CDK5 MAPK1 CAMK4 MAPK7 MAPK8 MAPK9 MAPK11 MAPK13 MAPK10 CDK1 MAPK12 CDK2
